Gene lists read by software from the paper's tables and supplementary files (Rummagene). Names were converted to human gene symbols, whatever the organism studied; row order is not kept.

Genes (12): BATF2, CASP5, CCR1, CD69, CEACAM1, LY6E, PARP14, RPL23, RPL7, SCO2, SERPING1, SH2D1B
Column: v1.xml-Table_3-Gene_Symbol

Genes (9): CLEC4D, FAS, LTF, PF4V1, SLC6A8, SPP1, TMTC1, TNS1, USP46
Column: v1.xml-Table_4-Gene_Symbol

Paper: PMC3720238
